Gene lists read by software from the paper's tables and supplementary files (Rummagene). Names were converted to human gene symbols, whatever the organism studied; row order is not kept.

Genes (5): IL10, MMP9, IL4, ALB, IL6
Column: fphar-16-1685708.nxml-TABLE_2-Core_target; Table1.docx-4-protein_target

Paper: PMC12634398
